Gene lists read by software from the paper's tables and supplementary files (Rummagene). Names were converted to human gene symbols, whatever the organism studied; row order is not kept.

Genes (139): FOXM1 RAD1 CHEK1 XRCC1 MCRS1 CLSPN RUVBL2 CEP70 CEP192 ATR RAD51 SFPQ XRCC3 CDK9 SSRP1 DHX15 DTL OTUB1 RAD51B WDR48 INTS3 RPAIN UBE2D3 MMS19 RAD51D BCL2L15 RPS3 PRPF19 RPA2 LIG4 XRN1 DDX1 DDB1 RPA3 USP7 DEK NSMCE3 XAB2 NPM1 RAD51C DDX52 PIAS4 TICRR SMC5 GTF2H2 NONO MC1R RTEL1 ZSWIM7 FEN1 POLA1 RPA1 NUDT1 USP17L15 ARIH1 DDIT4L RNASEH2A GTF2H4 ABRAXAS1 APEX2 BLM CDC14B XRCC5 RNASEH1 TRIP12 CHAF1A ERCC2 EXO1 BARD1 KIF1C MTBP HINFP DMAP1 TOP2A ARID4B GTF2H3 HELQ UHRF1 DNA2 USP1 SEMA3D PPP4C SMC6 FZR1 SMC3 HUS1 ATRIP RAD9A ERCC4 PCNA RBX1 MORF4L1 ACTR5 UBE2N CDK7 RFWD3 NSMCE1 TOPBP1 MBD4 ACTL6A POLR2I VCP CDCA5 EIF3CL PALB2 FANCI RFC2 XRCC4 SMC1A CINP PARP1 RUVBL1 UBE2V1 RAD17 HUWE1 PSMD14 MAD2L2 MSL2 UBE2A EIF2B3 FANCE ACTR3 RNF113A XRCC6 PRKDC NUDT21 SFR1 GTF2H1 MBD3L4 PTTG1 BCCIP HOXC5 CENPQ MCM6 CDKN3 CHAF1B SMARCB1 POLD3 MRE11
Column: NIHMS1599130-supplement-1599130_SuppList_Data_1D.xlsx-DNAdamage_repair_genes_enriched-DNA_damage_Etoposide_DMSO
Caption: by etoposide compared to DMSO and Day 0 (Fisher exact test for enrichment p=1.9E−7) (**Supplementary List 1D**)

Genes (55): RTEL1 PALB2 XAB2 CINP TICRR FANCB PSMD14 TOPBP1 FANCI RUVBL1 EXO1 MORF4L1 OTUB1 RAD51C XRCC6 NSMCE1 UHRF1 HINFP SFPQ HUWE1 NPM1 FZR1 GTF2H3 RBX1 ACTR5 RUVBL2 RPA2 RAD51 MMS19 CDK7 BCCIP RAD1 VCP ERCC2 LIG4 XRCC5 MBD4 UBE2V1 CHEK1 APEX2 CLSPN XRCC1 PCNA USP7 MC1R UBE2D3 SMC6 DDB1 DNA2 GTF2H4 RPAIN CDC14B HUS1 SSRP1 GTF2H1
Column: NIHMS1599130-supplement-1599130_SuppList_Data_1D.xlsx-DNAdamage_repair_genes_enriched-Overlap_between_DNA_damage_genes_V_column_AND_Et_DMSO_sgRSEA_OR_Et_puro_sgRSEA_p_0_01_colum_Q
Caption: by etoposide compared to DMSO and Day 0 (Fisher exact test for enrichment p=1.9E−7) (**Supplementary List 1D**)

Genes (18): PRMT7 TOP2B SEMA5A MNAT1 EZH2 CHEK2 UVRAG ARID1A KEAP1 TOP2A TP53 SMURF1 SLC2A1 SLC7A6 THAP7 ABCB1 ERCC2 PHB1
Column: NIHMS1599130-supplement-1599130_SuppList_Data_1D.xlsx-Known_Eto_susceptibility_genes-Known_Etoposide_susceptibility
Caption: by etoposide compared to DMSO and Day 0 (Fisher exact test for enrichment p=1.9E−7) (**Supplementary List 1D**)

Genes (968): SKA2 MCAT SASS6 SLC31A1 LONP1 PABPC1 YJU2 PSMD11 HSPD1 CDC45 RRP9 ABCB7 UPF2 CIP2A MRPL15 PPIAL4F CEP135 MRPL38 ACTR5 PFDN5 RPS21 CDC73 XRCC5 ANAPC11 NUBP1 PGS1 SIN3A CDC14B SFSWAP MRPS25 PRELID1 RPUSD3 LYRM7 FERRY3 USP17L26 COA1 TRIM49D2 CDC7 LYRM4 HNRNPA1 SEPTIN7 PRMT5 FABP6 POLR1C SARS2 ATAD1 ACSL3 HIRA GTF2H2C SF3A3 CEBPZ RCC1 PES1 MARS2 RIF1 RFC2 UBB TUBGCP3 TELO2 GTF2H3 GRPEL1 CDC40 NDUFB6 NOL10 TBCC PRPF8 TUT1 UBE2D3 TBC1D3C RPL17 HNRNPK HSPA4 SAE1 PIK3C3 INTS4 OR4F3 PPWD1 POLR1B PELP1 EWSR1 XAB2 CWC15 HUWE1 PCBP1 CKS1B PSMB7 DIMT1 KDM1A RBM39 ANKRD49 MRPS16 CPSF4 SCGB1C1 IFITM3 EP400 MCM7 ABCF1 NPIPB3 PRMT7 CS MRPS34 ZMAT2 TPI1 PSMD1 DDX23 PPP1R10 MMS19 PYROXD1 KRR1 TICRR FAM151A MRPL44 MFN2 MEPCE ANGPTL5 ITGB5 KLRC4-KLRK1 POLRMT MAK16 GNL3 RNPS1 EIF2S1 TCP1 ISY1 MED6 VARS1 COX17 RPL7L1 RPL24 PDE8B RPL36AL RAD1 GTF3C3 SKA3 PTGES3 CCDC137 RNF4 TAF7 ATP6V0B RPL36 MED18 RPS14 ADRM1 PUS3 ISCU RRM1 G6PD TNPO1 YARS1 IARS2 MIS18A SMN1 AARS1 RPL7 UQCRC1 EIF4E POTEM OPA1 MFAP1 HAUS7 RPL37 RPL13 BUD23 MAD2L1BP DARS1 SEC16A POU2F1 RPL7A INTS1 ATP6V0E1 PPA2 XRN1 IQUB CTAGE6 ESS2 RPSA POT1 CHMP4B ATP13A1 EIF3D RRP15 DDX24 CDT1 MRPL17 SFPQ CARS1 TBC1D3 RTEL1 ILF3 ECD NAA10 SNRNP35 NDUFS1 MRPS12 THOC3 TBC1D3K ZRANB2 GTPBP4 PGD ANAPC4 SBDS USP17L18 MTG1 SACM1L GOLGA6L1 FGFR1OP2 RPL12 COPG1 TMEM242 EIF2B2 HNRNPH1 UBR4 RAD51 PPP1R8 ANKRD17 PGAM1 CNEP1R1 OTUB1 PDCD6IP COPS8 CRNKL1 GLMN PKMYT1 MCL1 GTF2E2 UVRAG GLRX5 XRCC1 SLC33A1 SPOUT1 INTS9 MCM5 EIF2B5 SMIM7 COX4I1 SLC25A46 DNA2 GATB CWC25 GSK3B SRSF10 TERF2 SNRNP25 PGK1 TOP3A RNGTT PRC1 DYNC1I2 FDX2 WDR45B LAS1L SRSF11 PSMA3 FOXRED1 HSPE1 RPP25L GTPBP3 DDX41 CNOT1 ARID4B SNRNP40 HSD17B12 SNRPF ATP1A1 WDR18 ABCE1 GPN2 RPL21 UTP20 TUBA1B PTPMT1 RCL1 INTS14 RFC3 MYBBP1A NOP10 UBE2S RPS7 DCAF13 EARS2 HSF1 NXF1 XPO5 SUPT5H SGO2 PMF1-BGLAP OR8K5 RAN MC1R STIP1 MRPS2 UBE2M PSMD7 ZBTB35 LSM11 ATP6V1D VAC14 NOB1 YAE1 DHFR COQ2 ATP6V0D1 PHF5A CIAO1 LSM7 FZR1 RPN1 NUF2 SLC7A6OS RPP14 DDX19A NAA15 PCNA SNAPC3 UHRF1 OR4K2 BANF1 FIP1L1 MCMBP MRPL21 RSL24D1 ELP1 ATP5F1E NCAPG2 FUS TIMELESS MRPL41 NDUFB10 ALYREF ABHD17A COX6B1 USP39 TAF2 GTF3C5 RNF113A GRB2 ACTR3 WDR43 ZNF510 COX11 UBA2 YTHDF2 STIL SNW1 RBM25 DNTTIP2 USP37 SMU1 DNMT1 TUBB CPSF2 CTSZ ELOF1 GET3 GOLGA8O TKT HAUS5 USP17L27 PNPT1 SERGEF TUBGCP5 HAUS4 LSM8 SNRPE SUPV3L1 POLG GEMIN8 NIP7 AHCTF1 SNIP1 NCBP1 ASH2L RPL31 POLR2F LUC7L2 CKAP5 ACTR2 TOMM20 UBA5 PWP2 POLR3F NUBP2 PRPF40A UBA1 MRPL30 PPP2R1A ZNF586 VPS33A ATP6V0C RPS26 ELP3 BRD2 SNUPN NMD3 SRSF1 BUB3 ACO2 SCAP TIMM13 RPL26 HUS1 RNPC3 ACD ATXN10 NEDD8 GPHRA TRMT5 PRPF38A PHB1 CCT3 NUBPL NAA35 TAF1B WEE1 WDR89 GFM1 SRRM1 INTS10 CLSPN COA6 MRPS31 DCTN5 MECR LRRC37A POTEF VRK1 HYOU1 NOP14 COPA RPS19 POLR3K NDUFA1 MRPS18C POLR2G RPL17-C18orf32 COPS3 CSNK2B CHCHD4 UBL5 NUCB2 RSL1D1 USP17L5 DNAJC11 OR5D16 UTP23 DDX6 HSD17B10 DHX36 PAK1IP1 CAMLG TEFM PSMD14 PGAM4 RPL5 PRMT1 PSMG3 ATP5PD CHURC1-FNTB CDK6 TAF1C TYMS FUBP1 SPDYE2B NDUFA2 RPP21 ATP5F1A RPL6 RHEB COPS6 HARS2 UBA3 STX18 DPM2 RPL10 SMC4 RRM2 SNRPD1 STAG1 COQ5 MDH2 SLC25A1 RPS20 CTDNEP1 RPUSD4 NHP2 ISG20L2 GINS2 TEDC1 THOC5 RPL15 PCBP2 NAPA CFLAR RPS27A PSMB3 TM9SF3 EIF2B1 EIF6 DDX42 GINS4 FASTKD5 H2BC15 CENATAC PRPF3 SON HSPA8 PPIAL4E POP1 NUDT21 POLR2K MBD3L2 ANKRD20A1 SPDYE2 ARPC2 MBD3L5 NUP188 TMEM70 TRAPPC11 LSM2 ZNF207 POLR2L RPL35 HYPK ZBTB11 METAP2 NPM1 SHQ1 SS18L2 RPS19BP1 CHMP7 PET100 LYPD1 NELFCD EIF2B4 RBM34 DHX35 RPL9 NOP56 TSLIG1 SEC13 ARIH1 HSD17B4 GOSR2 IGSF11 COPZ1 CHERP SPC24 RPS27 SEC61A1 SUZ12 GTF2H4 PSMB4 CLP1 TFIP11 PTPA SF3B2 FERMT2 LIG4 PTCD3 EPRS1 UTP25 DDX10 ALDOA RBM48 ERCC2 NAT10 CHD4 RPL35A MOCS3 IMP3 NARS2 GOLGA6L9 NAE1 VPS11 PRPF31 ARMC7 WDR70 SNRPG ALG1 ELAC2 TFAM NDUFS3 MBD3L4 NDUFV2 SRBD1 PUF60 EXOSC9 OR4F17 RUVBL1 SNRPD2 COX14 CTC1 AFG2A WDR75 TAF6 NR2C2AP DUT RABGGTB EXOC1 ECT2 SLC25A19 RPS24 NCAPD2 SSRP1 CDAN1 ZCRB1 RPS3A MED8 KANSL3 EIF5A2 SMC2 NOL12 SPRR2A CUL3 RPS6 COQ8B RGPD1 POM121C KRTAP9-4 DNM2 DDX47 PMPCA ATPAF2 RSBN1L FASTKD4 CDK1 FDXR CIAO3 AP2S1 CERS1 SRP54 FMR1 PRELID3B RAD51C PPIE HMGA1 PFDN2 STARD4 BUB1B RBX1 MRPS30 CNOT3 RPS5 CENPK TBC1D3H NUDCD3 NDUFB7 HAUS6 RPE PRPF39 NOPCHAP1 JUND AHR CCDC160 RMND1 SLU7 BRF1 KBTBD3 RACK1 GOLGA6L4 EIF3H MRPL13 UXT POLE2 QRSL1 PRIM2 KCTD5 PLK1 HSPA9 MDM2 NDC1 POLR3H TOP2A DNAJC17 SKP1 PANK3 IPO13 SEC63 NSF DPH3 NOC4L RPS15A SF3B1 RPS10 NSA2 NOL9 COX20 NOP58 FAU SEC61G SPDYE1 RGPD5 SART3 EIF3I TRMT112 DDX55 CDK7 RBBP4 TBC1D3B DDB1 RPA2 MED4 SETDB1 EIF3CL WDR82 RTF1 DCAF1 MRPS18A RBMX ISCA1 SPC25 KRT18 XRCC6 RPS11 TOP1 CLTC RPF2 TRRAP APEX2 PRPF38B MIS18BP1 GPHRB KARS1 VCP NUP37 DOP1B RBM27 MED26 TARDBP NME6 BPNT1 NDUFAF8 GEMIN4 EIF3C EIF2S2 YME1L1 RPS8 GFER ELOC LTO1 HINFP CYCS NDUFB3 U2SURP RPS18 USP17L19 PSMB5 OR2T2 NEK2 CDC16 RANGAP1 TMED10 HMGCS1 HSCB CCS RNF31 IMP4 XPOT TTI1 PSMD13 ARGLU1 BTF3 CDC42 STARD7 ATP6V1A TINF2 ELP5 URI1 NAA50 MTG2 MCM6 MON2 DNM1L MTF1 PSMC6 CRISP3 RPS13 NELFB NDUFS5 NFS1 SPDYE6 GNL3L MCM3 PAFAH1B1 METTL16 TMEM240 PSMG2 RPLP0 TRIAP1 DROSHA ZNG1E GLRX3 PHB2 SNAPC1 GOLGA6C KPNB1 SF1 NUP205 EMC1 SRP14 TSR2 SMC6 RASA4 FBL ESPL1 RBM19 BUD31 ACBD4 TRIM49C NCAPG CSE1L POLR2D CHEK1 RPS28 EIF2B3 PSMD6 SF3B3 NUP35 NDUFS2 CCT7 EIF1 HSPA5 VPS52 UQCR10 DDX52 EMC6 DHX16 ZCCHC7 CENPO CZIB USP7 BZW2 MRPS7 EIF3A AURKB DKC1 RPL8 GBF1 PSMB2 ABHD11 TARP POLR1A AAMP EIF5 ZCCHC9 CENPW WDR36 ZNF221 CDIPT HNRNPC RUVBL2 GOLGA8K KIF11 NUP155 FNTA SNAPC2 ZNF839 ARPC4 ACTB UFSP2 LSM6 PSTK SF3B4 BRIX1 VPS28 MALSU1 MRPS17 DYNLRB1 MT2A RPS16 UTP15 COX16 OR52E4 TRMT6 LARS1 PSMB1 RMP64 XPO1 MAT2A TSFM NDUFV1 ATP5F1D SPDYE5 NUS1 LARS2 PSMC1 UBA52 DR1 DPH2 EFTUD2 RPL10A TPX2 USP17L22 REXO2 ANAPC2 SYS1 PPP2R2A CLNS1A U2AF1 RPL23A RPL27A HIGD2A SLC29A1 RAB40AL NOP16 HEATR1 MBTPS1 PRIM1 PMPCB SNF8 TUBGCP4 GH1 NUP160 GPN1 NLE1 PDPK1 DHPS EIF3E TIMM9 STN1 CTU1 CYC1 CHTF8 PSMA5 PCID2 SSB NUP58 UBE2V1 RPS23 SOD1 UTP14A H3C14 MRPL18 RPP30 TARS1 LUC7L3 THOC2 RBAK-RBAKDN EXOSC4 CCDC134 RAC1 AIRIM COQ7 WASHC1 DDX56 CTDSPL2 RPS4X NSL1 MRPS22 OXSM KCMF1 ZRSR2 NSMCE1 RPL30 CENPM DDX20 NDUFA11 COG4 RIOK1 PARS2 RPL19 MED7 WDR55 RPL32 WDR77 DTYMK TSR1 COG3
Column: NIHMS1599130-supplement-1599130_SuppList_Data_1B.xlsx-Sheet1-Et_DMSO_sgRSEA_p_0_01
Caption: overlapped between etoposide >DMSO and in etoposide > Day 0 selected cells (Fig 1D, **Supplementary List 1B**)

Genes (391): ACO2 TARP METAP2 RPL37 CWC25 LIG4 SNAPC3 NHP2 SNAPC2 CNOT1 CHEK1 RNGTT FGFR1OP2 SBDS UTP14A SLC25A46 RPL7 GOLGA6L4 TUBGCP5 SASS6 ATP6V0E1 NDUFB10 RPS5 CNEP1R1 CERS1 EIF3H RRP15 ARPC2 COX20 HSPA8 SNRPE RPL17-C18orf32 ANAPC4 POLR1C PSMG2 TM9SF3 EXOSC4 NMD3 POLRMT TRMT5 OPA1 TRMT112 OTUB1 POLR2L RAB40AL RRM2 NDUFB6 COPA USP17L19 ARID4B NFS1 PRMT1 SNF8 LSM11 WDR70 RRP9 CLP1 DPH3 YJU2 CTAGE6 HSPA4 STARD7 ECD KLRC4-KLRK1 RCC1 LSM2 NR2C2AP SMC2 OR4F3 ATP6V1A BUD23 ASH2L PGK1 BUB1B ESPL1 COX17 ZNF221 PCID2 SNRNP35 COPG1 PCBP2 NEDD8 BRF1 EIF2S2 RPL21 ACTR3 MRPS31 XRN1 HSD17B12 RPL13 STX18 SPDYE6 GEMIN8 RPP21 ATAD1 TAF1B DHX35 TRIM49C LSM7 RPP14 ACTR5 KRR1 EIF3I COX4I1 SLU7 DDB1 KCMF1 POU2F1 RPS19 STAG1 PSMB4 RBBP4 HSPA9 NDUFV1 NUBP1 PYROXD1 ARIH1 RTF1 RPL19 GLRX5 RTEL1 RPS11 MTG2 UQCRC1 NUP37 TUT1 NUF2 NUBPL HUS1 SF3A3 CSE1L WDR43 EIF2B4 XRCC6 PTPMT1 PRELID1 HSPD1 LYRM7 RPL30 GFM1 CDC14B RBM19 NDUFB7 TKT RPS27A CCT3 ANAPC2 VPS33A ANKRD17 PAK1IP1 RANGAP1 EFTUD2 MDH2 PHF5A PRPF31 RPS6 SACM1L RNF4 SRSF10 MED7 UBR4 GNL3L USP39 CSNK2B SRP54 OR8K5 KIF11 SMIM7 RPF2 CLTC MED18 COQ8B CDC42 CLNS1A ALG1 STARD4 RSBN1L JUND GTF2H2C TRAPPC11 NOL10 FZR1 DNTTIP2 WEE1 RFC2 ABCB7 PES1 BANF1 AAMP GINS4 COQ7 CDC45 TOP3A ZNG1E RPS28 NDUFAF8 PHB1 UBA5 RAD51 COX14 MOCS3 RIOK1 ZNF839 KCTD5 COX6B1 CRNKL1 CHERP PPA2 FERRY3 EXOSC9 COG3 RPS16 LYRM4 HNRNPK GTPBP3 RPS24 RPLP0 PSMB3 RPL26 NDUFB3 RPS27 ANKRD20A1 DDX19A ACSL3 BTF3 CHTF8 FASTKD4 NOP58 TAF2 AARS1 WASHC1 RPL6 SKA2 SNIP1 ISCU PET100 RBM25 UFSP2 SLC25A19 DROSHA ISY1 SARS2 RPS18 XPO5 ABHD17A WDR36 PRIM2 UBA3 SLC7A6OS MED6 EIF3CL SKP1 WDR77 EIF2B3 TAF1C DDX52 USP37 SLC29A1 RAC1 NDUFS2 ACD ALDOA KDM1A STIL NSMCE1 PNPT1 NUP155 PAFAH1B1 USP7 BRIX1 EIF6 THOC5 NDUFS5 OXSM ZNF510 SSRP1 LUC7L3 TPI1 OR52E4 GLRX3 TBC1D3C HSD17B4 TYMS REXO2 POLE2 NAE1 PSMA5 RBM27 ELP3 POLR1A GPN1 GRPEL1 PTCD3 TUBA1B ZRANB2 EIF2S1 NSF MRPL17 NAA35 USP17L18 DDX42 LSM8 DDX47 TOP1 POLR2F NPM1 TIMM9 SUZ12 RPL35A HNRNPC CHURC1-FNTB SFPQ PRMT7 OR4K2 DDX23 MRPL30 PMPCA ERCC2 HNRNPH1 NUP188 GNL3 HSPA5 SF3B1 PSMB1 NELFCD NUCB2 NELFB NCBP1 POT1 NDUFA11 PPIAL4F PSMC6 HAUS4 NUBP2 ELOF1 CCT7 CLSPN TBC1D3K UTP15 SETDB1 POLR3F NUP160 CCDC160 SNRPG POLR2K RNF113A HAUS6 DR1 METTL16 KBTBD3 PSTK SEPTIN7 PGAM4 RPP25L MIS18BP1 ATXN10 UBE2V1 MTG1 THOC3 CENATAC PMPCB COA1 RPL23A MRPL21 KARS1 TFAM ATP5F1A DDX20 TRRAP TSR1 RAD1 NOPCHAP1 TARS1 RSL1D1 INTS14 SPRR2A UTP20 DHFR RPS4X SMC6 UBA1 FAU EIF4E SPC25 UBE2D3 PSMD14 DNAJC17 GPHRB ATP6V1D MFN2 MRPL15
Column: NIHMS1599130-supplement-1599130_SuppList_Data_1B.xlsx-Sheet1-Unnamed_6; NIHMS1599130-supplement-1599130_SuppList_Data_1B.xlsx-Sheet1-Overlap_between_Et_DMSO_AND_Et_puro_sgRSEA_p_0_01
Caption: overlapped between etoposide >DMSO and in etoposide > Day 0 selected cells (Fig 1D, **Supplementary List 1B**)

Genes (535): THOC5 SKA2 JUND SLITRK2 NELFB UBE2D3 DNTTIP2 STAG1 RAB21 GPN1 ZNF658 NXT2 PHB1 MOB4 ZNF674 MTO1 COQ8B FZR1 FERRY3 GINS4 FANCI CHCHD1 TSR1 NUP85 MVK FECH TBC1D7 NSMCE1 RAP1B WSB1 POLR1C GNL3 COX6B1 RPS16 PCCB ANAPC4 PJVK DCHS2 RPL21 IFNAR1 CYTH1 SNAPC3 QSOX2 WASHC1 NCBP1 MRPL53 SLC29A1 HSPH1 MARCHF5 SPDYE6 UBA3 GRPEL1 RNF113A GPR87 TAF1C ERCC2 SNRPG TMEM60 BTF3 SHCBP1 RNF32 COA1 RBM19 RPL35A UTP14A CCT3 POTEG SPDL1 XRCC6 TYMS LYRM4 RPP25L CLNS1A TUBA1B WDR77 CDC14B OPA1 NUBP2 MIX23 AARS1 DDB1 SLC7A6OS ARID4B XPO5 STIL HSD17B4 RRAGA PHF5A TP53TG3C GOLGA6L4 ROCK1 RTF1 PSMB1 RRM2 ZNF680 EXO1 OR8K5 PTCD3 KCMF1 SLC25A46 RPL6 NUP188 RACGAP1 PSMC6 NOPCHAP1 HAO2 IDNK EIF2B3 SF3A3 MTG1 GEMIN7 RPL13 HSPA8 ZNF729 PSMD14 TOP3A OR52E4 PPP2CA RSBN1L CNOT2 CDH18 MOCS3 DROSHA POLR2B ELK4 RPS19 ESPL1 NOP58 ZNG1E RAD1 COPG1 RSL1D1 KDM1A TUT1 VPS33A ATP6V0E1 KLRC4-KLRK1 UTP20 LSM2 FAU ELOF1 USP17L18 DR1 MRPL45 SNIP1 FAM133B ANKRD20A1 EIF4E CCDC160 PRMT7 TOPBP1 RANGAP1 CNEP1R1 CHTF8 HSD17B12 POU2F1 NEDD8 SKP1 PAK1IP1 RPL7 ERI1 UQCRC1 THOC3 PSMG2 COX10 SASS6 BRF1 ECD ACTR10 KBTBD3 STARD4 NAA35 CSE1L SPMIP2 RIOK1 AAMP ELP3 TMED2 MRPL15 ACTR3 UBA5 SRP54 YKT6 NDUFS5 MORF4L1 KIF11 RPS18 LSM8 ACTR5 SSRP1 TAF2 LSM7 CDC42 COPA SARS2 MRPL17 POT1 POLRMT ASH2L CFAP90 ZWILCH CLSPN GTF2H2C PSMB3 KARS1 SNAPC2 POLR2F RPL19 ISCU CAPZA2 RAB28 RRP9 ZMYND12 ACSL3 EIF6 PSMA5 PRMT1 ABHD17A ALG1 RNF4 RBBP4 NDUFB10 TRMT5 LRRC46 PES1 NR2C2 SMIM7 WDR70 RAB40AL HACE1 POLE2 HSPA5 UTP15 MCM2 EIF3CL RNGTT NUP160 ARIH1 GTPBP3 URB1 SMC2 DHX35 PSMB4 PLSCR2 BUD23 MROH2A MBD4 PIAS2 SEPTIN7 ZNF431 ACOT6 SMC6 DDX52 TRAPPC11 SLC22A10 EIF2B4 ATP6AP1 LUC7L3 OR4F3 FANCB POLR2K PIGW CINP FGFR1OP2 MRPS31 COX14 RNF103-CHMP3 STARD7 ATAD1 RGMB NOL10 ANKRD17 PET100 MFN2 PRORP HAUS6 CNOT1 SPATS2 LAYN PRELID1 USP7 ARAP2 ACO2 NDUFS2 HSPA9 ATL3 TNS3 METTL16 TFAM UBA1 MRPL30 SPRR2A RPLP0 METTL3 DDX47 HNRNPCL4 CRNKL1 DDX20 GTF2H1 SNF8 CSNK2B DNTTIP1 PYROXD1 NELFCD ANAPC2 PALB2 ATP5F1A NUP155 CTAGE6 SF3A2 SUZ12 SNRPE TUBGCP5 NAE1 EIF2S1 PRKCH LLPH TGDS COX4I1 DHFR ATXN10 MTG2 ABCB7 CDC27 SUV39H2 GLRX2 ATP6V1A ANKRD11 GFM1 RPS11 BANF1 ARHGAP29 KRI1 KEAP1 TRIM49C CHEK1 RAD51 RPL30 RRP15 BGN ARPC2 TAS2R38 NUBPL PTPMT1 TARS1 GOLGA6A DDX54 LIG4 DDX42 POLR2L HNRNPC RPL23A WBP1 USP17L19 OTUB1 PMPCA UBR4 ZRANB2 CWC25 PPIAL4F NDUFB3 RPAIN BUB1B MED6 RTEL1 NUP37 CCT7 CIAO2A CENATAC MCMDC2 NPM1 CD2BP2 PGAM4 RPS5 RCC1 ACD RPS4X CLTC RBM27 TARP ARL2BP LSM11 GPHRB PMPCB KCTD5 WEE1 MIS18BP1 SFPQ RBM25 NR2C2AP UTP3 TKT ATP5F1C PGK1 COG3 CERS1 NUF2 ZNF839 POLR3F HSPD1 ZFP69 GEMIN8 KBTBD2 NUCB2 PCBP2 RFC2 SF3B1 TIMM9 BRIX1 KRR1 ALDOA NMD3 FASTKD4 SACM1L LRRD1 PPA2 SLC25A19 CHURC1-FNTB ARFRP1 CLP1 YJU2 NDUFB6 PAFAH1B1 ISY1 SNRNP35 SETDB1 REXO2 NSF FCER1A TPI1 TRMT112 NDUFV1 EIF2S2 POTEI XRN1 DPH3 NFS1 FANCE ATP5ME PCID2 COX17 EXOSC4 EXOSC9 POTEB3 PSTK MKNK2 UFSP2 TRMT1L RPS24 CDC45 COX20 SAP30BP GLRX5 UBE2V1 INTS14 GNL3L ZNF510 EFTUD2 MX2 GLRX3 EIF3I RPS27A TRRAP UQCC1 MED7 STRAP RAD21L1 ATP6V1D USP37 SPC25 DNAJC17 BCCIP TM9SF3 NOP2 HUS1 RPL37 RBIS USP39 HSPA4 DPM1 SLC46A3 PRIM2 SRSF10 COQ7 MMUT RPF2 DDX23 ZFP36L2 PRPF31 TBC1D3K NUBP1 RPL26 RPS28 CHERP SLU7 RAC1 HAUS4 MRPS11 EIF3H METAP2 TAF1B RPL11 ZNF221 RPP21 TBC1D3C WDR36 RPL17-C18orf32 ATP6V1E1 CTAGE8 NDUFA11 NDUFAF8 WDR43 OXSM SLBP RPS6 POLR1A MRPL21 RPS27 MED18 NHP2 PHF23 APAF1 OR4K2 HNRNPK DDX19A LYRM7 MDH2 RPP14 TOP1 NDUFB7 HNRNPH1 SBDS PNPT1 EIF3M STX18
Column: NIHMS1599130-supplement-1599130_SuppList_Data_1B.xlsx-Sheet1-Et_puro_sgRSEA_p_0_01
Caption: overlapped between etoposide >DMSO and in etoposide > Day 0 selected cells (Fig 1D, **Supplementary List 1B**)

Genes (229): MARCHF2 MYOM1 ANO1 IQCB1 WAS PRSS16 DYNLT1 KRTAP4-4 NEUROD2 MT1HL1 KLC1 MMP20 CRX ACYP1 MDFIC CRMP1 GDF7 TENM1 SDC1 IRF3 SLC7A1 LRP3 ABCA6 CABLES2 SPECC1L RIOX2 ZNF646 ZNF473 SPEF1 SRGAP1 DVL3 IGFBP7 ZBTB21 LHX9 GBX2 CDKL5 ATM SLC5A10 H2AX CCN2 SPON2 HSFX1 TRIM42 TBXAS1 SPIDR AMN FAM167B FBXL5 TFDP3 SSR4 TRIM50 CDKN2A OR51Q1 ADORA3 AVPR2 TMIGD2 CELA2A ARVCF SFT2D1 NSG2 SUN5 ERICH4 GAL KIF13B MAP4K1 GRPR SYNPO2 TMEM218 INSYN2A FGF4 RIMS1 BEGAIN CHDH NHERF4 ZNF497 SOX17 SPATA25 FKRP ZNF345 RS1 NHLRC1 CXXC4 BPIFB3 PITHD1 ACTL8 ZNF641 CFAP300 C11orf96 OR5V1 OR4C46 PDE3A KLHL18 HCN1 ADGRF3 LIN9 IFT122 ISL2 DEFA4 SLC17A6 FIBCD1 CYSRT1 CCN1 TGFBR2 ID2 SPRR2D PCDHB9 PGF INSM1 OTUD1 DDIT4 UBASH3A RIMBP3C NPB MARK1 RING1 NAB2 KHNYN KRT15 ZNF551 CLTRN SYTL4 KCNV1 SIGLEC15 C5orf46 HDAC5 TNFRSF11B ZNF548 RELCH OAF HERC1 NRTN DOK6 MOV10 COLGALT2 MRGPRG FABP7 TPD52L2 PTPRE JARID2 ZBED4 STK32A BMP3 SLC22A14 NPRL3 N4BP2 ZC3H3 PCDHGB1 IQCF6 SLC1A4 SPACA5 GABARAPL1 CACNA1D KCNA1 BTAF1 ADAM21 HLA-DQA2 TGM3 FAM241B NOVA2 ASRGL1 PPP1R13B PCDH1 OR51A2 PRTFDC1 CFH PCTP IZUMO1 HEYL TSC22D1 AVPR1A DISP3 CALCOCO1 TGOLN2 KCNAB3 TSR3 MAZ FBLN2 RGS8 CCDC88C PRR23A B3GNT7 ARNT PCSK6 C1QL3 NAA38 IP6K2 CRABP1 TMEM160 GPR139 SHANK2 KICS2 OR10A7 FAM181A MARCHF8 DNALI1 FAM171A1 ACBD7 PARP12 PDE4B GPR176 POGLUT3 OCSTAMP HMOX1 NANOS1 LIN54 REC114 ESRRG BRI3BP KIR3DL1 ASGR1 DAPP1 SLC35F2 TUBAL3 IDO1 INPP4A AFF4 LRRC37B KRTAP6-1 NUDT3 GAS7 LOC728392 ZNF296 WFDC12 TCERG1L OXTR CCDC154 FKBP1B GRK7 IGSF8
Column: NIHMS1599130-supplement-1599130_SuppList_Data_1B.xlsx-Sheet1-DMSO_Day_0_sgRSEA_p_0_01
Caption: overlapped between etoposide >DMSO and in etoposide > Day 0 selected cells (Fig 1D, **Supplementary List 1B**)

Genes (1112): HSCB TUBGCP5 RABGGTB TRRAP NARS2 RNF4 RSL24D1 SLC46A3 PLSCR2 IMP4 NOP2 SF3B2 TELO2 CDC16 HSPD1 PPP1R10 MKNK2 TFAM QRSL1 PPP2R2A UBB NOP58 KRI1 PIK3C3 GTF2H3 POLR2F BPNT1 RACGAP1 ACTR5 TIMELESS HSPA5 DHX35 LYRM4 HIRA MRPS31 SPDYE2B PSMD11 PNPT1 RAB40AL SIN3A PPWD1 TMEM70 LRRC37A SEC63 NDUFB3 NUS1 RASA4 ATP6V0C UTP25 NIP7 ZNF221 MRPL45 NAA50 USP17L5 BRD2 PSMD14 RPL32 SNRPG GLRX3 VARS1 DCTN5 WDR36 MROH2A PCNA DDX19A XRCC5 PGAM4 MRPS22 SPDYE2 USP17L27 SMC4 SOD1 LYRM7 MCM2 BRF1 RANGAP1 RAD1 MBTPS1 RBM34 POLR2B CHTF8 ANGPTL5 RAD51 RBM19 TBC1D7 WDR75 DTYMK JUND RPL17 PGD CDC42 SRBD1 FANCI EARS2 EIF3CL PPA2 STARD7 NDUFS1 CDIPT TBC1D3K PLK1 NR2C2AP POLR3H RIF1 EIF2B3 HMGCS1 FOXRED1 PSMA3 CWC15 SUV39H2 FASTKD4 GTF2H4 DIMT1 UBA5 VCP TM9SF3 LUC7L2 ZNF207 RPL27A ASH2L ZFP69 SPDYE5 CNOT1 CCS RMP64 NUDCD3 UTP14A QSOX2 BANF1 YJU2 DNM2 CTAGE8 CKS1B NXT2 UQCRC1 WBP1 BZW2 NOB1 NPM1 HNRNPK RPL7L1 NOP14 MTG1 UQCR10 RPL11 MIX23 TMEM60 RBX1 DCHS2 COQ7 RSL1D1 GOLGA6A PRORP BCCIP ESPL1 OR4F3 RAB21 NUP205 SFSWAP AAMP DYNC1I2 DR1 RPL15 RFC2 DDX47 PFDN2 PKMYT1 PDE8B NDUFA11 GPR87 RCC1 SSB NME6 ABCE1 CIAO1 MRPS18A LYPD1 LIG4 MBD3L2 COX20 UTP23 MMUT MRPS18C SON POLG NDUFS3 RPS21 TAF7 PSMB4 SNRPF DDX6 RPL17-C18orf32 WDR89 CLSPN PSMB1 POM121C ARIH1 NR2C2 GPN1 COX17 TAF2 RIOK1 CLNS1A ELP3 PALB2 SLC25A1 SETDB1 SERGEF RPS27 SPDYE6 SF3B3 LUC7L3 SLC22A10 U2SURP MCMDC2 GNL3 SASS6 PJVK ROCK1 NCBP1 CRNKL1 TUBB CNOT2 SNW1 PDPK1 PHF23 CARS1 TMED10 ANAPC2 SLC29A1 FERMT2 HSD17B12 SNIP1 UTP3 USP17L22 ATP6V0B ERCC2 SART3 ARL2BP GINS4 CD2BP2 CPSF4 RMND1 LSM8 LLPH MED6 RBM39 PPP1R8 SF1 ZFP36L2 GRPEL1 TNPO1 CENATAC ZNF510 SSRP1 SBDS ATP6V1A PCBP2 FUS TINF2 FIP1L1 TAF1C METTL16 LONP1 HSPA4 CFAP90 THOC3 OR5D16 RGMB PRPF3 EMC1 RPL6 NOC4L SEC61G NUCB2 POLRMT NOP56 MTO1 PSTK TRMT1L DDX54 NDUFB6 EMC6 TUBA1B MOB4 HAUS4 RPP30 PRKCH ISY1 PTPA TMEM242 TEDC1 KPNB1 ADRM1 SLC25A46 KRR1 TOP1 VPS11 GH1 SCGB1C1 MCL1 GLRX5 DPM2 FASTKD5 SEC16A RCL1 FZR1 ATP5F1E SPDYE1 CCT7 PSMC6 POLR2D COX10 RAC1 CIAO2A TAF6 RPL30 ATL3 MON2 RPL35A RPL12 AIRIM PIGW RPS5 DDX56 MCM7 RPP14 DPH3 ECD EIF6 PSMA5 ALDOA TAS2R38 RPL31 LSM2 CDC45 ZWILCH CENPK DDX23 FAM133B RBIS TIMM9 GOLGA6L9 MRPS16 SPC24 SNRPE INTS1 RPUSD4 TARDBP CHEK1 LSM6 CPSF2 RPS24 ATP6V0D1 CFLAR TP53TG3C EIF5 STN1 PWP2 WSB1 ANKRD49 NHP2 TRIM49C TRIAP1 ISCU FGFR1OP2 CLP1 PHB1 LARS1 MIS18BP1 GOLGA8O APAF1 RFC3 INTS10 RAB28 RPS3A RPL10A GTF2E2 ACD ELP1 WDR43 TRAPPC11 RPE CDC7 CTDNEP1 TMEM240 COPA ATP6V0E1 HSF1 MRPL53 EIF3E RPL8 COX4I1 RPUSD3 CHURC1-FNTB KCTD5 NOL10 CTC1 ALYREF SNAPC2 RPS11 FNTA SEC13 ARFRP1 SAE1 THOC5 NDUFA1 NSMCE1 WDR18 VPS33A RPS20 DHX36 MECR EXOSC9 PRMT1 RPN1 TUBGCP3 PRPF8 AARS1 CDT1 OXSM RUVBL1 FCER1A UBA1 HAUS5 CEBPZ NUP37 NUDT21 TBC1D3C NUBPL RPL24 SF3B1 SLBP NDUFA2 POTEF POLE2 TSLIG1 CKAP5 PGAM1 GTF3C3 COA1 OR2T2 PSMB2 TNS3 MCM5 CIP2A PMPCB METAP2 RPL37 USP37 HAO2 CYCS URB1 PTGES3 KRTAP9-4 COG3 EIF4E RAD51C INTS9 RPL26 CYC1 LRRD1 SGO2 PELP1 RRP15 ZRANB2 TIMM13 CDK1 PANK3 HNRNPCL4 RAN STARD4 SF3B4 MDH2 RNPC3 SFPQ DNTTIP2 SAP30BP RNF113A NUP58 FBL EIF3C SPOUT1 CRISP3 STAG1 KBTBD3 POLR3K RNF103-CHMP3 WEE1 RPA2 PSMC1 SF3A3 ISG20L2 MRPL41 ARHGAP29 PSMB7 MORF4L1 HMGA1 YAE1 ZNF674 SMC6 GLMN ELOF1 MED8 NDUFAF8 PCCB SEC61A1 HAUS6 ZNF839 MED4 FDX2 DKC1 TTI1 NAA10 BGN RRM2 CZIB MRPL30 STX18 FMR1 CHCHD1 MTF1 PSMG2 ARAP2 UBA2 KEAP1 OTUB1 PHB2 ACBD4 IPO13 TFIP11 DDB1 NLE1 MYBBP1A ZMAT2 CCDC134 GEMIN4 RUVBL2 CERS1 KCMF1 SLC33A1 GTF2H2C MAK16 TPI1 RPS13 SRRM1 RPS14 SRSF10 MRPS11 UFSP2 TARS1 MOCS3 VPS52 PPIAL4F HUS1 FAM151A CSE1L NDUFB7 SMU1 APEX2 BTF3 ATP6AP1 MFN2 PMF1-BGLAP MCAT GPHRA PRELID3B MC1R INTS4 SHCBP1 EXOSC4 USP7 LARS2 SRSF1 RPP25L ARMC7 MRPS2 CDC27 SMN1 NAE1 EXO1 COPS3 MRPS34 GET3 RGPD5 HNRNPC KIF11 AHR HUWE1 RNF31 NFS1 GPHRB ATP5F1A NUBP1 PABPC1 HNRNPA1 ZCRB1 NXF1 SLC7A6OS CIAO3 TBC1D3B ANKRD20A1 PRPF38A EP400 METTL3 DNAJC11 UBE2S SKP1 ANAPC11 TAF1B PRPF40A ALG1 MVK OR4K2 UBL5 BUB1B CHD4 TICRR TUT1 CTU1 RPL5 RPS15A RPL7 XPO1 SUPT5H SPATS2 OPA1 ARPC2 SLU7 PHF5A BUD31 MRPL44 MDM2 RPL21 NAA35 MX2 RPL10 HEATR1 FAU REXO2 ANKRD11 ABCF1 PTCD3 SKA2 STIL SLC31A1 EIF3M AP2S1 RPS4X NDUFV2 SPC25 DDX24 NUP35 UBA3 SMC2 PSMB5 SNAPC1 COQ8B SPDL1 PRPF38B ERI1 MCMBP TRMT112 CCDC137 LSM11 DCAF1 IFITM3 MALSU1 AURKB MRPL13 EIF3I CS LTO1 RPS7 GATB SRSF11 NEDD8 TBC1D3H GEMIN8 DUT PUF60 PSMD6 SRP14 POTEM PAFAH1B1 PRIM2 CDH18 NDUFS5 H2BC15 RPL23A GLRX2 CLTC CYTH1 INTS14 RPL7A SF3A2 DNA2 CINP ARGLU1 RNGTT MAT2A CHMP7 COX16 URI1 SPMIP2 SNUPN NEK2 ZBTB35 CEP135 MARS2 EIF5A2 HIGD2A OR8K5 TKT MRPS30 RAD21L1 ZCCHC9 HYPK UTP20 G6PD ZNG1E DNMT1 ATPAF2 CUL3 NPIPB3 DARS1 NAPA XAB2 MRPS7 PRC1 PPP2CA GPN2 HSPH1 ELK4 TSR2 GFER ATP5F1C NSA2 AHCTF1 NOL12 LAS1L NELFCD RPS23 FANCB COQ2 NOP10 POLR3F SUZ12 EIF2B2 WDR45B DYNLRB1 KRT18 PES1 ABHD11 EIF3A SNRNP35 UQCC1 MMS19 BUB3 NELFB COX11 NOL9 DDX20 TYMS PUS3 GFM1 CDC14B TGDS RSBN1L ZNF729 EWSR1 ACTR10 MT2A POLR2L NUP160 PRMT7 POLR2K RPS27A RNF32 NUF2 TRMT5 UHRF1 NOP16 NUP85 ABCB7 DDX10 SNF8 HACE1 COG4 IDNK RTF1 PRPF31 CWC25 DHX16 PDCD6IP CNOT3 COQ5 ZBTB11 TUBGCP4 SCAP RPS19BP1 ABHD17A MCM6 FERRY3 RBAK-RBAKDN HSD17B4 USP17L19 DPH2 YTHDF2 EIF2S1 RPAIN USP17L26 RHEB SLC25A19 ATP6V1E1 EIF3H RAP1B POTEG PPIE HARS2 NCAPD2 POTEI UBE2D3 SHQ1 NAA15 HSPA9 RBM27 UBE2V1 RPP21 NCAPG2 BRIX1 HNRNPH1 HAUS7 RACK1 PET100 CTSZ SNAPC3 SPRR2A GNL3L OR52E4 GSK3B CSNK2B MED18 GOLGA6L1 NCAPG UPF2 PSMD13 ANKRD17 RTEL1 CENPO TOMM20 HSPA8 DROSHA KANSL3 XRCC6 RPS8 ECT2 WDR77 RPL36AL PSMB3 FUBP1 ATP13A1 ISCA1 SARS2 CDK6 RPL19 RNPS1 RPS28 MAD2L1BP CDC40 POU2F1 GTF2H1 RPL13 XPO5 SLITRK2 MARCHF5 WASHC1 ACO2 GINS2 LRRC46 ANAPC4 SKA3 RRM1 PRMT5 SMIM7 GOLGA8K RPF2 CENPM ATP5PD COPZ1 PMPCA GOLGA6C EXOC1 ZNF658 TOP3A MCM3 RPL35 CAPZA2 PGK1 CTDSPL2 NDUFV1 GTF3C5 CDK7 RPS26 MBD3L5 YME1L1 DDX41 KDM1A ACTB NOPCHAP1 GBF1 OR4F17 CHMP4B STRAP MED7 MFAP1 ACTR3 EFTUD2 UBR4 PSMD7 H3C14 VPS28 SACM1L ZNF680 SNRNP40 CHCHD4 PCID2 PTPMT1 MRPL15 PRPF39 COX14 DHFR SUPV3L1 GTPBP4 COA6 MRPL21 MRPL17 COPS8 CDAN1 GTPBP3 KLRC4-KLRK1 ATP5ME HSD17B10 TOP2A RPSA SS18L2 ATP1A1 KBTBD2 ATXN10 GOSR2 WDR82 MBD3L4 ELP5 CNEP1R1 XPOT ACOT6 ARPC4 USP17L18 EPRS1 TRMT6 EIF3D CAMLG ILF3 STIP1 DNTTIP1 FDXR RGPD1 NUP188 MBD4 WDR70 DCAF13 ZCCHC7 ACTR2 TPX2 POLR1B ZNF431 COX6B1 PGS1 YKT6 SRP54 MRPS17 TEFM AFG2A MED26 TERF2 XRN1 NDUFS2 NUP155 ITGB5 TOPBP1 GEMIN7 PSMD1 MEPCE TSR1 CENPW VRK1 FECH SNRPD1 EIF1 HYOU1 USP39 HINFP RPS6 PRIM1 UBA52 TBCC LAYN PIAS2 RPL9 POLR1A WDR55 PAK1IP1 SYS1 DDX52 POTEB3 PRELID1 XRCC1 TMED2 SEPTIN7 PFDN5 EIF2B1 MRPS12 RPS19 UXT RBBP4 RPL36 DPM1 HSPE1 ATP5F1D EIF2B4 RPS18 EIF2B5 MIS18A PARS2 ATAD1 PPIAL4E NSF TRIM49D2 ELOC NUBP2 NSL1 MRPL18 PYROXD1 U2AF1 RBM25 RRP9 DOP1B NDC1 ZNF586 SNRNP25 MRPS25 RPS10 TARP CHERP GRB2 IARS2 LSM7 MRPL38 IQUB CCT3 DNAJC17 FABP6 RBM48 PCBP1 RPLP0 PSMG3 PPP2R1A DDX55 ELAC2 POP1 GOLGA6L4 NMD3 ZMYND12 POLR2G NDUFB10 DNM1L IGSF11 VAC14 ESS2 CTAGE6 COPS6 IMP3 CCDC160 TCP1 CDC73 BUD23 YARS1 EIF2S2 POT1 RPS16 ATP6V1D TSFM TBC1D3 SNRPD2 ZRSR2 ARID4B IFNAR1 THOC2 MTG2 FANCE KARS1 DDX42 UVRAG RBMX UBE2M UTP15 ACSL3 NAT10 POLR1C COPG1 RRAGA DHPS
Column: NIHMS1599130-supplement-1599130_SuppList_Data_1B.xlsx-Sheet1-Et_DMSO_sgRSEA_OR_Et_puro_sgRSEA_p_0_01
Caption: overlapped between etoposide >DMSO and in etoposide > Day 0 selected cells (Fig 1D, **Supplementary List 1B**)

Paper: PMC7646677
